Source: Rummagene, which extracts columns of genes from supplementary tables. Genes are given as human symbols even where the study used another organism, and not in the table's order.

Genes (866): A1CF A2M ABCC2 ABTB2 ACOXL ACSS2 ADAM22 ADAMTS6 ADCY1 ADCY9 ADGRG6 ADGRL2 ADGRL3 ADGRL4 AGBL1 AGMO AGPAT5 AGR2 AHCYL2 AHR AKAP12 AKAP6 ALCAM ALDH1A2 ALDH1A3 AMIGO2 ANK2 ANK3 ANKRD36C ANKUB1 ANO5 APBA1 APBB2 AREG ARHGAP10 ARHGAP18 ARHGAP26 ARHGAP42 ARHGAP6 ARHGEF28 ARHGEF3 ARHGEF4 ARID5B ARL4C ARMC9 ARMCX4 ARMCX5-GPRASP2 ARNT ARPP21 ARRDC3 ARSJ ASCL1 ASIC2 ASPH ASPM ASTN2 ATAD2 ATF3 ATF7IP2 ATOSA ATP1B1 ATP2B1 ATP8A2 ATXN1 AVIL B2M B3GALT2 B4GALNT3 BACH1 BANK1 BASP1 BBS9 BCAS3 BCL2 BCL6 BEX2 BEX3 BHLHE40 BICD1 BMAL1 BMP6 BMPER BMPR1B BRCA1 BRINP1 BRIP1 BTBD9 BTG2 C1orf21 C2CD4A C2CD4B C6orf141 CABLES1 CACNA1A CACNA1C CACNA1D CACNA2D1 CADM2 CADPS CADPS2 CALCA CALCRL CALD1 CAMK1D CAMKMT CAPN8 CAPRIN2 CAPS2 CARD18 CAV1 CBFA2T2 CBLB CCDC138 CCDC148 CCDC171 CCDC18 CCN1 CCN2 CCNB2 CCSER1 CCSER2 CD163L1 CD47 CDC14A CDH12 CDH18 CDH6 CDH7 CDKN1A CEACAM5 CEACAM6 CEMIP CEMIP2 CENPE CENPF CENPP CEP128 CEP162 CFAP44 CFAP92 CGNL1 CHAC1 CHGB CHKA CHRM3 CHST11 CIT CITED4 CKS1B CLDN14 CLIP4 CLNK CLSPN CLSTN2 CLU CMSS1 CNIH3 CNKSR2 CNKSR3 CNTN5 CNTNAP2 COBLL1 COL22A1 COL4A5 COMMD10 CORO2B CPA6 CPLANE1 CPNE8 CPVL CRACD CRADD CREB5 CRIM1 CRIP1 CRY1 CSMD3 CSRNP3 CXCL1 CXCL8 CYTH3 DACH1 DAPK1 DAPK2 DCBLD2 DDIT3 DDIT4 DDX60L DENND5B DIAPH2 DIAPH3 DISC1 DKK1 DLG2 DNAAF9 DNM3 DOCK10 DOCK4 DPH6 DPP10 DPP4 DPYD DSCAML1 DTL DTNA DUSP2 DUSP4 DUSP5 DYNC1I1 DYNC2H1 E2F7 EEIG2 EEPD1 EFNA5 EFNB2 EGFR ELAPOR1 ELAVL2 ELF3 ELOVL6 ELOVL7 EML6 ENOX1 ENPEP ENTREP1 EPB41L4A EPHA2 EPHA4 EPHA6 EPHA7 EPHB1 EPM2A EPS8 ERBB4 ERC2 ERO1B ERRFI1 ESRRG ETS2 EXOC6B EXT1 EYA1 EYA4 EYS EZH2 EZR F5 FAM117B FAM13A FANCI FANK1 FAT3 FBXO32 FDFT1 FERMT2 FFAR4 FGF12 FGF13 FGF14 FGGY FHIP1A FHIT FHL2 FILIP1L FLNB FLRT2 FLT1 FMN1 FN1 FNDC3B FOS FOSL1 FOXN3 FOXO1 FOXO3 FOXP2 FRAS1 FREM1 FRMD3 FRMD5 FRMD6 FRMPD4 FRY FST FSTL5 FUT8 FXYD3 GAB1 GAB2 GABRA2 GADD45B GAL GALNT10 GALNT18 GALNT5 GAREM1 GAS2L3 GBE1 GCLM GCNT2 GCNT3 GDA GDAP1 GDF15 GEM GLCCI1 GLIS3 GMDS GPC5 GPC6 GPR157 GPR39 GPRC5A GPRC5B GPRIN3 GPX2 GRIK2 GRIP1 GSTCD GUCY1A1 GUCY2C GULP1 H1-0 H1-10 H2AC25 H2AC6 H2BC21 HCN1 HDAC9 HDX HERPUD1 HES1 HES6 HIP1 HIVEP1 HIVEP3 HLA-A HLA-B HLA-C HLCS HMGA2 HMGCR HMGCS1 HMGN2 HNF4A HNMT HOMER1 HPGD HS3ST3A1 HS3ST4 HS3ST5 HS6ST2 HS6ST3 HSP90AA1 HTN1 HTN3 ID1 ID2 ID3 IDI1 IER2 IER3 IER5L IFI6 IFITM3 IFT140 IGFBP2 IGFBP5 IHH IKZF2 IL12RB2 IMMP2L INPP4B INSM1 IPCEF1 IQCH ISG15 ITGA1 ITGA2 ITGB3BP ITGB6 ITGB8 ITPR2 ITPRID1 JAG1 JAKMIP2 JAZF1 JUN JUNB KANSL1L KAZN KCNB2 KCND3 KCNH5 KCNH7 KCNH8 KCNIP4 KCNJ3 KCNMA1 KCNMB2 KCTD8 KDM7A KHDRBS3 KIAA0825 KIAA1328 KIAA1958 KIF11 KIF18A KIF20B KIF26B KLF12 KLF6 KNL1 KRT19 L3MBTL4 LAMA2 LAMA3 LAMA4 LAMB3 LAMC2 LARGE1 LDLRAD4 LGALS3 LHFPL6 LIMCH1 LIN52 LINGO2 LMO7 LNX1 LRMDA LRRC28 LRRC49 LRRIQ1 LRRK1 LSAMP LTBP1 LURAP1L LYAR LYPD6 LYPD6B LYST MACC1 MACROD2 MAGI1 MAGI2 MAML3 MAMLD1 MAN1A1 MAP2 MAP3K13 MAP3K14 MAP3K20 MBNL1 MCM9 MCTP1 MCTP2 MCU MDK MECOM MED12L MEGF9 MEIS2 MEOX2 MGAT4A MGAT4C MGAT5 MGLL MINDY4 MITF MKI67 MLLT3 MMP16 MMP26 MMS22L MOXD1 MPP7 MSMO1 MSRB3 MTCL1 MUC13 MYC MYO7B MYOF MYT1L NAALADL2 NABP1 NALF1 NAV1 NAV2 NCALD NCAM1 NCAM2 NCKAP5 NDST4 NDUFAF2 NEBL NEGR1 NEK10 NFIA NFKBIZ NGF NHS NHSL1 NKAIN2 NLRC5 NOL4 NOVA1 NPAS2 NPAS3 NPNT NPW NQO1 NR0B2 NR2F1 NR3C1 NR6A1 NRCAM NRF1 NRG3 NRP2 NRXN1 NSG2 NT5E NTN4 NTS NUBPL NUCB2 NUCLEOLIN NUDT4 NXPH1 OR51E1 OSBPL10 OSBPL1A OSBPL3 OSBPL6 OTULINL OVCH1 PACS1 PADI1 PAG1 PALD1 PALLD PALM2AKAP2 PAM PAPSS2 PARD3B PARP14 PBX1 PBX3 PCDH9 PCED1B PCGF5 PCLO PCNA PCSK1 PCSK2 PCSK5 PCSK6 PCSK9 PDE11A PDE1A PDE3A PDE4D PDE5A PDE7B PDE8B PDGFB PDGFC PDGFD PDK4 PDZRN3 PEAK1 PEG10 PELI2 PEMT PER2 PER3 PGBD5 PGCKA1 PHACTR3 PHGR1 PHLDA2 PHLPP1 PHTF2 PID1 PIK3AP1 PIK3R3 PITPNC1 PKIB PKP4 PLAG1 PLCB1 PLCL1 PLD1 PLD5 PLEKHH2 PLPP3 PLSCR2 PLXDC2 PODXL POLA1 PPARG PPARGC1A PPL PPM1E PPM1L PPP1R9A PPP2R3A PRAG1 PRH1 PRICKLE2 PRIM2 PRKCA PRKCH PRKD1 PRKG1 PROM1 PROX1 PRSS2 PRSS23 PRUNE2 PSMB9 PTCHD4 PTPN4 PTPRD PTPRE PTPRG PTPRK PTPRM PTPRN2 PTTG1 PUDP QSOX1 QTMAN RABGAP1L RAD51B RALGPS1 RALYL RAP1B RAP1GAP2 RASAL2 RASD1 RASEF RASGEF1B RASGRF2 RASSF6 RASSF8 RBCK1 RBFOX1 REG4 RERE RESF1 RET RETREG1 RFC3 RFLNA RFX3 RGL1 RGS2 RGS6 RGS7 RHOBTB1 RIGI RIMBP2 RIPOR3 ROBO1 ROBO2 ROR1 ROR2 RORA RUNX1 RYR2 S100A10 S100A2 S100A4 S100P SAMD12 SAMD5 SAMTOR SASH1 SAT1 SCAI SCFD2 SCG2 SCN3A SCN9A SCNN1B SCUBE2 SDCBP2 SDK1 SEMA3A SEMA3C SEMA6D SERGEF SERPINE1 SERPINE2 SERPINI1 SESN1 SETBP1 SFMBT2 SGIP1 SGSM1 SH3RF1 SH3RF3 SHC4 SIK2 SIM2 SIPA1L2 SKIL SLC10A7 SLC14A1 SLC20A1 SLC22A15 SLC25A21 SLC2A12 SLC2A13 SLC35F3 SLC38A11 SLC5A3 SLC7A11 SLC7A5 SLCO3A1 SLCO5A1 SLIT2 SLITRK6 SLPI SMAD1 SMOC1 SMOC2 SMURF2 SMYD3 SNAP25 SNAPC1 SNED1 SNTB1 SNX29 SORBS1 SORBS2 SORCS1 SOX2 SOX4 SOX5 SOX6 SOX9 SPAG16 SPATA6 SPIDR SPIRE1 SPNS2 SPOCK3 SPON1 SPRED2 SPRY1 SPRY4 SPTBN4 SQSTM1 SRRM4 SSBP2 ST18 ST3GAL6 ST6GAL1 ST6GALNAC3 ST8SIA1 STC2 STIL STK17A STK32B STK33 STXBP4 STXBP5 SUCNR1 SUPT3H SUSD4 SYN2 SYN3 SYNE2 SYTL2 TAF1A TAFA2 TANC2 TARS3 TBC1D19 TBC1D32 TBC1D5 TCF4 TEC TENM3 TFDP2 TFF1 TFF3 TGFBI THBS1 THRB THSD7A TIAM1 TIMP3 TIPARP TLE4 TM4SF1 TMCC1 TMEM117 TMEM154 TMEM156 TMEM163 TMEM178A TMEM182 TMEM233 TMEM64 TMTC1 TMTC2 TNFRSF11B TNFRSF12A TNR TNS4 TOP2A TOX TPH1 TPST1 TRIB3 TRIM9 TRPC4 TRPM8 TSHZ2 TSPAN8 TTC27 TTC28 TTLL11 TUBA1A TVP23C TXK TXNDC16 TXNIP UACA UGDH USP25 USP49 USP53 USPL1 UTRN VAV2 VGF VPS13A VPS54 WDHD1 WDPCP WDR27 WDR35 WFDC2 WNT9A WWC2 WWOX XKR6 XKR9 ZBTB20 ZBTB7C ZFP36L1 ZNF407 ZNF462 ZNF493 ZNF608 ZNF618 ZNF704 ZNF804A ZRANB3 ZSWIM5 ZSWIM6
Column: 12943_2026_2575_MOESM4_ESM.xlsx-Supp_Table_S5-Supplementary_Table_S5

Paper: PMC12998327
